Paper: PMC12027744
Source: Rummagene, which extracts columns of genes from supplementary tables. Genes are given as human symbols even where the study used another organism, and not in the table's order.

Column: jcm-14-02796.nxml-Table_1-Gene; jcm-14-02796.nxml-Table_7-Factor
Genes (5): ACE AGTR1 IL10 NOS3 PON1
